Paper: PMC11212083
Source: Rummagene, which extracts columns of genes from supplementary tables. Genes are given as human symbols even where the study used another organism, and not in the table's order.

Column: jcav15p4386s1.pdf-0-node
Genes (51): A2M AKT1 ATF4 ATF6 CALR CANX CASP7 DERL1 DNAJB11 DNAJB9 DNAJC1 DNAJC10 DNAJC3 EDEM1 EIF2AK3 ERN1 FAM20A FAM20C FHIP2B FICD GPX4 HSP90AA1 HSP90AB1 HSP90B1 HSPA5 HSPA8 HYOU1 MANF MGAT4A MGAT4B MGAT5B MS4A10 NAV2 OS9 P4HB PDIA3 PDIA4 PDIA6 POMGNT1 PPIB PRNP SEC61A1 SIGMAR1 SIL1 SOD1 SYVN1 TMED6 TMEM132A TMEM164 TMEM62 XBP1

Column: jcav15p4386s1.pdf-1-Gene_Symbol
Genes (49): APBA2 ARF5 ATP1B2 B4GALNT4 B4GALT2 CADM4 CBX1 CDK2AP1 CDK5 CERS1 CLSTN1 DCTN1 DDR1 DYNLL1 ENOPH1 ERI3 FEZ1 FIBP FJX1 GNA12 HS6ST1 LIMK1 MAGED4B METRN MLF2 NABP2 NCBP2 NRSN2 OTUB1 PAFAH1B3 PAQR4 PFN2 POLR2G POP7 PPP1R14B PRPF19 PSMG3 SLC1A3 SMOX SNRNP25 STX6 TBCB TUBB2B TUBB3 USP5 VAX2 YKT6 YWHAE YWHAQ

Column: jcav15p4386s1.pdf-1-Gene_Symbol_1
Genes (49): ADGRB2 ALKBH4 ANAPC11 AP2M1 APOO B3GALT6 BAD BANF1 C1orf122 CCDC167 CENPB CHST10 COPS9 DBN1 DDX49 DPF1 DYNC1H1 EIPR1 ERAL1 FAM89B FSCN1 GDF1 GPR137C GPR37L1 HSPBP1 LLGL1 MARCKS MARCKSL1 MRPL28 OLFM2 PACC1 PDZD11 PPP2R1A PRCC PSMB5 PSMC3 PUF60 RNF187 SFXN5 SMARCA4 SMIM13 SNN TRIM47 TSC22D4 VPS72 WSB2 YWHAG ZNF428 ZNF668
